Paper: PMC13602845
Gene lists read by software from the paper's tables and supplementary files (Rummagene). Names were converted to human gene symbols, whatever the organism studied; row order is not kept.

Column: v1.xml-Table_I-Gene
Genes (7): EGFR, SMAD4, TP53, SMARCA4, RHBDF2, KRAS, BRCA1
